Paper: PMC7455754
Source: Rummagene, which extracts columns of genes from supplementary tables. Genes are given as human symbols even where the study used another organism, and not in the table's order.

Column: ott-13-8451.nxml--Target
Caption: calculated using the 2−∆∆Ct index. The specific primers used for RT-PCR are shown in **Table 1**  Primers Used for qRT-PCRMMP1TIMP1TIMP2TIMP3TIMP4GAPDH
Genes (6): GAPDH, MMP1, TIMP1, TIMP2, TIMP3, TIMP4
